Paper: PMC5517520 (part 8 of 64)
Source: Rummagene, which extracts columns of genes from supplementary tables. Genes are given as human symbols even where the study used another organism, and not in the table's order.

Column: 41598_2017_5960_MOESM5_ESM.xlsx-Supplementary_Table_5-Unnamed_14
Caption: (PKSP) search to identify novel putative substrates of these kinases. The resulting search produced 1234**5**  Supplementary Table 5
Genes (396): RAD54L2, GYS2, HERC1, MAP4, OCEL1, VIT, SPATA31H1, LMOD2, ARID2, KIAA0513, SP2, NUFIP1, LRRC37A2, PLAG1, SALL3, ZFP90, NXF2, TMEM87B, GAP43, SLC2A8, GPATCH1, ELP2, BSN, FCHSD1, SLX4, TMIGD1, ZNF804B, COL5A3, CLASP1, SERPINE3, CHD1, HSPA2, RSKR, RIMBP3C, NOX4, NCAPD3, SIGLEC10, BAG1, PCDH11Y, CFAP43, NOM1, SLC22A12, PCLO, SEC31A, C16orf86, MAGEA9, CLSPN, RRBP1, ADAMTS19, TUBGCP6, SHANK1, RPS6KC1, MCM10, ZDBF2, MPDU1, PCARE, EIF4G1, STAG3, UBR5, ETAA1, GPR158, MCM4, HSPA8, TIRAP, UGGT2, AASS, IQGAP1, MASTL, TOPAZ1, GIT1, FAM13A, MRPL54, FAM170A, SEC31B, ARHGAP45, NOL8, PRG3, ARAP3, RAB36, ARHGEF35, ZMYND8, DBX2, PKN1, ATG9B, SRCIN1, MXRA5, DPYSL4, DPEP2, CHD2, TLN2, SOX5, NEURL1B, PRAMEF18, FRYL, ACTN3, BCOR, OTOG, MRPS31, BCAR1, FRMD4A, SLC4A1AP, RNF216, VSIG1, KCND1, HCFC1, KDM6B, TENM2, PLEKHA6, BAZ1A, SYT16, RAD17, ZFAT, AKAP12, VCX3A, SPATA31F1, ARHGEF5, LYPLA1, RNF10, HIVEP3, PALM3, EDRF1, CEP164, CREBBP, DNHD1, ZC3H8, PDE4A, POMT1, RUNX2, VCX2, MAB21L4, ATAD2B, MVB12B, ETV7, RGL1, RNF214, TENT4B, APC, SRRM2, TBR1, EP300, ASAP2, CLASP2, DIP2C, ANKZF1, KIAA0232, MMP26, PPIG, MYH9, SMG1, PTPN13, CD93, WDR87, TOE1, DNMBP, ARHGEF9, PRKDC, ERCC6, KIF27, CNOT12, GPR151, MAGEA4, MEF2C, LCORL, LGALS8, CABIN1, FRMPD4, SPEN, PAX4, DIDO1, RIMBP3B, CATSPERZ, CUX2, NACAD, NCOA5, ALS2, MAP4K4, ATRIP, LRRC37A, ZNF236, ZNF782, ZKSCAN4, RNPEPL1, VILL, GCFC2, CSF3R, LRRC37B, NUP107, MED20, LRP5, IRF3, PBXIP1, WNT3, NOPCHAP1, POGZ, CCDC15, LONRF2, FMN2, JCAD, EIF2AK4, RAPGEF6, CACNA1G, CD96, AP2B1, RPAP1, ATF1, BRCA1, TP53BP1, P3H3, NOL4L, CCNA1, VCX, TERF2, NUP54, TNFRSF4, SPATA31D1, TBX15, UNKL, ZIC1, SETD1A, HDAC5, ARHGAP21, CGNL1, N4BP1, SHROOM1, SUCO, KIFC2, KLF17, LRRC32, KDM3B, TBC1D4, RAPGEF2, NUDT22, PTGER4, TRIM5, FSD2, ADAMTS8, KIF18B, RP1, ZDHHC14, ZKSCAN3, PIKFYVE, MTFR1, NFAT5, TRIOBP, TASOR2, ADCK1, LAYN, PLEKHG4B, BTBD8, ITGB1BP1, WDR81, ZNF384, ATXN2L, SMC3, BRPF1, NLRP2, ADAM32, NFRKB, IQGAP2, IGFLR1, CLEC19A, HSPA1A, STARD9, RASSF1, AUP1, NCOA6, DTX3L, TMEM44, ZSCAN5C, DHPS, ACP7, ZFC3H1, ANO8, LURAP1L, ZGRF1, LRRC37A3, LMTK3, PUM1, UNC13B, MYO9A, APC2, HSPA6, FAAP100, BAZ2B, SERGEF, ERI2, TYMP, FAM149A, KIAA1549L, UNC13A, FNBP4, NACA, DDIT3, GORASP1, KCTD11, BTNL8, PYDC2, DMTF1, PPM1G, TNIK, BRD8, PRDM10, DNAH5, KNG1, RIC1, NOS2, PAG1, AP1B1, TNS1, PHF10, MAGEC1, SUGP2, TACC1, PKD1L3, TAP2, EVC2, IGFBPL1, HMCN2, TCOF1, SEL1L, MINDY4, GSK3A, DLC1, ARHGAP9, DFFA, CSMD2, MAGEA9B, MAGED4, UBR4, EHBP1L1, PRAMEF22, RNF13, KLRG1, KLF15, LOC102724428, ASAH2, TOMM20L, SMNDC1, ZBTB40, MEGF11, VCX3B, CDC42EP3, TMEM129, RIMBP3, GRM6, TAAR9, ZNF653, BTAF1, MUC17, S1PR2, KMT2A, HUWE1, MAP1A, PALM2AKAP2, CEP250, EXPH5, PLEKHG3, PSD4, KALRN, NLRP2B, C1orf56, FREM3, GANAB, ZYX, ZC3H10, PLEKHG1, ATAD2, EMSY, DNAH1, ZMYND10, NR2F2, POU2F2, GPR157, ADAMTSL5, PLEC, AKAP5, KAT7, IFRD1, IQSEC3, CEP170, SLC16A2, HSPA1B, PCDH11X, ZNF638, MROH8, NLRP6, TGS1, DTL, PRAMEF19, GOLGA4, CPEB4, IRAK3, HOMER2, SIK1, ACACB, GAS2L3

Column: 41598_2017_5960_MOESM5_ESM.xlsx-Supplementary_Table_5-Unnamed_15
Caption: (PKSP) search to identify novel putative substrates of these kinases. The resulting search produced 1234**5**  Supplementary Table 5
Genes (370): TCOF1, IGDCC3, ZBTB44, NUP214, RAPGEF1, DNER, SSBP4, PROSER3, ORAI3, DAGLB, TSC22D2, SPTBN2, FRMPD4, TMEM181, TRIP10, RAB3IP, IDNK, MVB12B, FBF1, LAMA3, TOE1, KCNF1, TOR1AIP2, ARHGAP11A, TNPO2, FAM193A, SF3B1, ZNF737, SHANK1, KCNH3, MORC1, NOVA1, EPS8L3, CFAP99, COL5A2, AMHR2, KIF11, CECR2, TBC1D4, VCX, UTP23, HELLS, WDR44, PLPP6, BCL9, CAMTA1, MGA, NFIA, SALL3, HMGA2, MAML2, RRBP1, SPATA31G1, FBXO46, GRB14, OTOG, TP53I3, STK33, NR2F2, INO80, EGR1, YJU2B, CDKN2AIP, MAGED2, TAB3, GDAP1L1, GYS2, VPS13C, APC, EDC4, NCLN, SRPK3, CENPT, ATP1A3, RSKR, ENAH, ARID3C, LTBP3, IFT25, SSBP3, SH3TC2, PTGER3, C11orf86, PARM1, RASSF7, OPN4, POM121, ELP4, ZFAND3, KIF18B, HIVEP3, PPP1R13L, GLE1, PIP5K1C, PABPC1L, MSANTD1, USP43, SLCO2A1, DMRTC1B, C5orf15, LRRC66, INO80B, CHCHD2, MDM2, VSX1, ADCK2, EP300, NR4A3, IGHMBP2, TNRC6C, NR1H2, MLIP, DAZAP1, TBC1D25, DMRT3, CX3CL1, UNC13B, CCAR2, CSMD2, COL1A1, ELMOD3, PRKDC, BTBD8, CNTN4, TMEM200C, TBX4, PHF2, STK11IP, MAP1A, VIL1, DDX60L, RBM10, RAPH1, GIT1, SUMF1, PARD3B, ARHGAP44, LOC102724428, CREBBP, SIPA1L3, ZNF865, CIAO3, SYNPO2, DNAH1, MAP2K3, NDUFS7, VCX3A, SNAPC3, SAP130, CCNT1, CNTN3, STAG3, SZT2, NUMA1, ARMC6, UMODL1, HGS, BTF3, TGM2, PHRF1, TSEN34, EPPK1, UBQLN2, NOVA2, MUC5AC, VCX3B, ZBTB4, RADIL, SLC24A2, HDX, CPLANE1, SPEN, TNIK, SAXO4, XRN1, SNAPC4, MAD2L1BP, ASPG, ADAMTS13, SUGP2, MAML3, NAF1, NOTO, COL4A2, CHEK2, MAP4K4, TNS2, SUN2, BCKDHA, SPATA21, PRUNE2, LRRC31, DNAJC6, CHD1, GYG2, CYP2U1, ZNF701, RP1L1, POM121C, KCNE5, DMRTC1, SPATA32, LRCH4, NUP210, ADPRHL1, VTA1, SRCAP, ANPEP, IL4R, TUT1, PRKACA, ATG2A, MIA3, HOXA3, WT1, ZNF217, TANC2, LGALS8, COL3A1, PLEKHA7, BAHCC1, TBCA, HCN3, PRSS36, TSC1, DENND4B, ZNF185, TCN1, RAD54L2, DBN1, NCAPD3, CUX1, RGL3, PRR36, ABI3BP, QPRT, MXRA5, YLPM1, POLN, PRMT2IP, MYPOP, UBAP2L, ZKSCAN3, HCN2, ZNF469, PGM3, AP4E1, CHAF1A, ZBTB3, ENGASE, ARHGEF9, GRB10, TPBGL, CARMIL3, FANCI, MED4, PEX14, C1orf56, RGS12, NSMCE3, FLG2, PM20D2, ANKS1A, ATXN7L1, C19orf47, ANO8, ANKZF1, SCAF1, TRPC6, RAB36, ZNF195, SACK1C, BCLAF1, AMER3, TBX15, ZCCHC2, CATSPERQ, YAP1, PIK3R5, SYDE2, SAXO5, CHKB, RFX1, NRG1, HCN1, SCAF4, SYT8, MED25, COL11A1, TMED1, ZNF814, SAYSD1, RNF10, ZNRF3, RCOR2, DRP2, PACSIN2, BAZ2A, NFIX, RGS3, GCN1, KMT2D, LRRC37A, VCP, BSN, KIF26A, WASF2, ZFP91, SPATA31F3, PHC1, NKTR, LRRC37A2, SIK1, LPIN2, BNIPL, TNRC6B, PCDHA2, GAK, BTN1A1, KLF10, SLC5A2, TCEANC2, BCAN, TET3, CC2D1A, DUX4, LZTS2, MYO15B, CHRDL2, TRIM25, HOXC5, TMEM145, GJA4, MAP4, TRAPPC11, CCDC200, KANK3, PGGHG, ASPHD1, SYNE1, GNAS, SFSWAP, SAP25, MYBBP1A, SCAF8, ERN2, SP3, MMP11, AGAP1, RABGEF1, STRIP2, PMS2, MICAL1, SCLY, TNS4, RPRD2, TTBK2, GATD1, EMSY, MNMIP1, AGFG2, ST6GALNAC5, EML3, BRPF1, SHROOM3, PCK2, TRIO, CGRRF1, SMC1A, RTEL1

Column: 41598_2017_5960_MOESM5_ESM.xlsx-Supplementary_Table_5-Unnamed_16
Caption: (PKSP) search to identify novel putative substrates of these kinases. The resulting search produced 1234**5**  Supplementary Table 5
Genes (204): TOR4A, NLRP11, YEATS2, IST1, STXBP3, TRPM3, SOWAHA, CFTR, ABCA13, OR7C1, NFRKB, ARL15, TJP3, KDR, ATP6V0D1, C16orf86, CDC14B, PRR12, IDNK, PCDH8, OTUD7A, TRIP10, CFAP54, MTBP, DLST, BOD1L1, MGAT4A, MORC2, H2AC1, ANKHD1, TOX2, FAM90A26, MTHFSD, OTUD7B, AMPD2, NLGN1, GLI3, INPP5J, SRRM2, ABCA10, RHBDD3, FRY, MARK3, ITGB4, UBTF, ABAT, WHAMM, EZHIP, FAM90A22, KDF1, H2AJ, WWC2, H2AC20, SACK1E, SRCIN1, PHIP, FAM90A1, MED1, HAGH, F12, ATXN2L, NUP153, VPS53, NLGN3, BDKRB2, MED17, DKK1, HJURP, ABCA5, ABCB10, PITPNM2, PRB2, FAM90A10, H2AC18, MORC3, ZNF22, CD163, NLGN4Y, NSMF, PCDHGC4, FAM90A7, ASTN1, LPA, GTF2IRD1, GRAMD1C, PCDHA10, ZFYVE26, FOXE1, NLGN4X, KMT5B, BIN2, PCLO, NHLRC3, KLHL3, SH3RF3, HRH4, ECT2, H2AC25, SYT8, CARMIL1, TET2, AXIN1, PCDHA6, DPY19L2, TTN, VPS13D, C6orf132, MIDEAS, EPB41L3, CACNB2, USP31, WWC3, SREK1, FOXL2, HAUS6, USP34, USP51, IKBKB, PCDHA7, TAP2, ROBO1, ABCA2, CACNB1, SRSF11, PLPPR4, RBM15, PCARE, ABCC11, SPATA4, ALS2, KLHL17, ENDOD1, BTNL2, PCDHA1, RAG1, FOLR3, SETD2, PRB1, ABCC12, MLLT6, NHSL3, SMG1, CPAP, FANCB, FAM91A1, PATL1, RNF225, PPP4R4, CPS1, FAM90A8, BICD1, MAP3K7, COL18A1, ADGRG2, SASH1, TRAM1L1, LYST, TROAP, AHNAK, RIMS3, UNC80, BICDL2, RIMS2, ZNF395, SCAF4, H2AX, FAM90A14, ARHGAP20, FAM90A9, CHD3, CHD7, GLI1, MSH6, TAP1, THSD7A, H2AC6, RAB11FIP1, BFSP2, MUC19, RIMS1, APOLD1, SORL1, MYH7B, FBXO11, SYT15, DCST1, THUMPD1, CROCC, MYO15A, LCA5, SIN3B, FAM90A23, LOC400499, H2AC21, NCF2, IWS1, USP7, SEC22C, PRP4K, MAEA, BUD13, PDZD8, SLA2, OXER1

Column: 41598_2017_5960_MOESM5_ESM.xlsx-Supplementary_Table_5-Unnamed_17
Caption: (PKSP) search to identify novel putative substrates of these kinases. The resulting search produced 1234**5**  Supplementary Table 5
Genes (856): CST11, GTSE1, PADI4, RAB43, MTG2, AGBL1, RNF182, CD93, RPS6, ANKRD42, CNP, ABCC12, AGAP2, HTT, SOWAHB, PCDHGB4, CNKSR3, NRCAM, FAAP20, TENM2, TRNP1, CIAPIN1, IRX5, MLLT3, EIF2A, FAM194C, COG6, FAM228B, GTPBP2, KRT26, VPS26B, DMXL1, PKMYT1, ASXL2, GSE1, NIT2, FOXR1, HSF1, CLIP3, GPSM1, RBM15B, DNAH3, DNM1L, ZC2HC1A, PTCH1, GATA2, CFAP119, NHLRC3, ZNF217, CEP164, ZMYND11, SLC35H1, CCDC197, WDFY3, DLEU7, GRAMD2A, CHRM1, MTF2, MAPRE2, TCEAL1, SNX15, ZNF197, GSK3B, PTPRE, ZEB1, PAG1, H3-4, RPS6KA4, CDSN, PDPK1, RIPK4, TRIM64, CLASRP, SRRM4, MROH5, PHRF1, DIAPH2, BAHCC1, MYOC, ZSCAN29, NFATC2, CLASP1, S1PR3, PTTG1, SCLT1, RGS12, SLC27A3, KIF4B, ARHGAP20, CACNB2, C6orf132, PODNL1, CLCA2, WNT4, ZC3H13, TCP10L, CNNM2, GABRD, POLR3B, ACOT11, PPP1R16B, TAF1C, CABIN1, NINJ1, DST, SH3BP1, SPAST, UBE2E3, INO80, HHIPL2, KIN, MAGEB6B, MRGPRD, OSBPL10, KIAA1671, CDC42EP4, PHF3, ITFG2, NEXMIF, ZNF541, DOCK11, PRP4K, SP6, HMGXB4, KIF2B, SYCP3, NPAS3, PCLO, SRSF11, TBC1D9B, DOCK1, LRP3, TOB2, CXorf49, ATP5F1B, KIAA0408, NLRX1, ATP10A, RNF225, GOPC, SMAD6, CCDC157, FAM124B, SHROOM2, HECA, RGCC, CLK2, KIF11, RPS6KA2, AJAP1, ZC3H18, HJURP, GAS2L1, PKD1, RASA2, RFWD3, CKAP4, ZZZ3, CD101, GPRIN3, CGNL1, MACF1, PLCH2, NRDC, WIZ, MECP2, RBM6, CYP20A1, IQCE, MTX1, CAD, LRIT3, TNXB, PARP15, LRGUK, OTX1, MARK3, CCPG1, TSPOAP1, RIMS2, TINF2, ABCC11, APBA3, ABCC4, SPAG1, CENPU, PDE4B, SNURF, ZFP91, LMNB1, NUP98, ANKMY1, BRF1, ZC3H11A, LMTK3, ZBTB1, THPO, PAPPA2, C1orf174, GATD1, KCND1, DHX16, HSPA8, ZRANB2, CHPF2, BRD8, ADH6, MUC19, KLHL18, PIK3R6, HOXD4, ST6GALNAC1, ABCC10, KANK1, MYO18A, MEX3D, PTPRR, SBK3, ANKRD50, SLC6A20, FLNB, UBQLN4, ADGRG7, BMPR1B, PSTK, FHL1, MTDH, USP43, ABCA13, IFT122, KYNU, REEP1, SLA2, STK25, MFSD2B, NUSAP1, CDK13, CSRP1, ADM, VPS13D, SEC16A, ESPN, C19orf18, LRRC9, PHF20, DLG5, TSGA13, ZC3H11B, HERC2, SLC9A5, POLQ, NFRKB, SMC1A, PEG10, AURKB, CIC, SHC3, MYLK, POLR3D, H1-6, BEST2, MYLK4, MB21D2, TNRC18, PLPPR1, ARID1B, LCA5, BTBD2, SRSF8, MTFP1, HLA-A, EEA1, EMD, MORC2, MLXIPL, INSM1, ABTB3, ATCAY, KRT222, ABCC6, PPP1R9A, GPLD1, MYPOP, RALYL, BRWD1, ANO8, SOX15, AUTS2, CLEC1A, GRK7, EDN2, GRAMD1A, FCGBP, PKD2, SUCO, NKTR, ZNF2, CTDSPL, CXCR3, ROBO1, ZNF185, DDX43, GSK3A, TMEM132D, PTH2R, PFDN2, NAV2, IRAG1, SPEG, PDE2A, TMED1, TAF5, SERPINE2, SCFD1, CASZ1, LBR, MAML3, CBFA2T2, STAR, GPR37L1, CADPS, FITM2, SPDYE3, FAM53C, PLEKHH2, RPRD1A, ARHGEF7, EXOC3L4, RSRC1, ZFC3H1, TMEM18, NCOA6, ARL8B, KLF6, P2RX6, DHRS4, HIBCH, HSPA2, NUP133, TMPRSS13, CCDC18, EPB41L4B, MPPE1, RANBP1, MTSS2, JPH4, SENP3, ULK2, ARHGAP32, FMNL3, MUC16, CEP170B, HSPA1B, SLC41A3, NUTM1, ANKH, ARHGEF17, DCUN1D5, ELOF1, RRP1B, ABLIM1, KCNN3, PDE3A, HIVEP1, NRP1, GCN1, RBM45, KIAA1586, CSNK1D, ZNF318, GUCY2D, LLGL2, JPH2, AHNAK, SPATA31D1, YY1AP1, LRIF1, PDE4C, DDN, TXNRD3, GLYR1, HOXA2, LENG9, UBE2E2, UNC5A, ANKRD17, TSHZ3, GCM1, ZSWIM7, FFAR4, RAB11FIP5, PGBD5, CRTC2, LIPT1, NUDT14, SKIC3, DAPK3, GALR1, FAM47A, ITGB1BP1, NYAP2, SHISA2, H3-3A, SRGAP2, PHKA2, PRR35, TRIM64B, C5orf63, CACNA1F, LRBA, OTX2, EMID1, ATP5MK, MTCL1, GATA3, MAP7, OR10G3, ASB1, XPO7, ZNF395, PCDHGB5, TMEM127, SALL4, NYNRIN, NRG2, MAGEB3, ABCA12, PAX1, DHX34, HRH4, SLC75A1, PDE4D, PTGER1, NF1, MAST2, SRRM5, CHADL, REXO1, MAP1B, HOXC10, TAT, MAGI3, WDR4, PARP2, GJC3, MINDY4, PDLIM3, ZNF618, RUNDC3B, GAB1, PLA2G6, NSD3, SPIDR, TUBA4A, ELL2, WDHD1, FOXG1, ETS2, RIMS3, HRNR, THRAP3, PPP1R15A, HPS4, KBTBD7, KLHL17, RSF1, CPS1, USP21, IGDCC3, GFM2, NPR2, KANK4, RBM12, TTLL4, LEMD3, EGFLAM, SPDYE16, SNX11, SH2D6, ARHGAP44, RNF6, P4HB, PCARE, OBSCN, KIF21A, SH3RF2, BUD13, KMT2D, CDC37, SFMBT1, UBR5, LRRC2, ELK1, MED17, ENDOD1, ABCC8, CCDC186, FRMPD2, ANKHD1, SLC8B1, DUOX1, SLC13A4, EXOG, KCTD14, MRPL27, CLASP2, CELSR1, HERC1, CDK12, HIVEP2, XDH, SPDYE2B, DOP1B, PRPF40A, HIC1, CEP350, CHD9, FTO, ARID1A, H3-3B, SMO, FRY, NRXN2, MARK1, NACA, KCNB2, CACNA1H, PNN, SBF1, ANKRD60, C13orf42, HDGFL2, CXXC4, TMT1A, SCIMP, HSPA6, MTHFD2L, EIF4ENIF1, VWCE, IER2, GTPBP1, CCDC88C, ROS1, PARP12, PPARGC1B, PLEC, FAM13A, SQSTM1, GPRIN1, NOL3, SRSF2, FAM53B, EZHIP, FGF14, MGAM2, H3C1, PHF21A, HCN2, BNIP3L, SPDYE2, SUGP1, C8orf82, BRD9, CLK3, TNPO2, AGRN, EFCAB8, ASH1L, ACIN1, CCSER1, CRYM, ECT2, HSPA1L, AHCYL1, CNTNAP5, HIC2, MED12L, THSD7A, KBTBD6, GPRC5C, PDE4A, SPDYE5, TMEM132E, NCAN, PLXNB3, SP2, ABLIM2, H3-7, BTD, ACSBG1, NRG1, ADGB, CHRD, TTLL11, EIF3G, PCDHGC4, ELAPOR1, MX2, ATP5F1A, LCMT2, RUFY1, TTC14, ZNF8, SPDYE6, CFTR, CENPV, ARHGEF2, ANKRD13B, OR4A15, ZNF503, UBTFL1, MX1, EXPH5, AGTPBP1, H3C15, SRRM1, ZNF106, OSBP2, COL6A2, PITPNM1, MAPK8IP1, TSEN54, SEMA3B, CUEDC1, NPR1, HLA-F, PTOV1, ZCCHC10, AKAP6, STK32C, HCN4, ZNF396, COMMD5, STARD3, CEP170, GMIP, CAMK2G, FDXACB1, CHD5, SLC43A2, FGFR4, UBE2QL1, LCT, TIAM2, SNCAIP, KLC3, EVPL, TSG101, ARL10, SETD2, MPHOSPH10, PRTG, CEACAM20, KIF23, KIF3B, C22orf15, SAP130, SHCBP1L, DLST, RPP25, HDAC7, USP54, CHRND, ABCC9, H3-5, CA11, AIF1L, HMX2, USP31, SPEN, BRD10, GREB1L, C16orf86, SYNJ2, PARD3B, SRRM3, ALDH16A1, NOTCH2, CYP2S1, SNPH, CDKN1C, CILP2, SLC35A2, S100A5, FBLN1, PTPN13, GANAB, TACC2, PAWR, PDZD8, CBX2, PLAG1, ARHGAP22, LINGO4, CHPF, FAM124A, ABCB5, PARD3, SHISA7, AXIN2, SPIRE1, ARHGEF3, KIF19, PRAG1, SVIL, ARID4A, ZDBF2, TIGD7, IGSF21, CEP44, IQSEC1, FAT2, AFAP1L2, HSPA1A, PLPPR5, CPED1, NIPBL, DOCK9, GDF1, MYRF, JARID2, HCN1, GRIN2D, AFF4, PCDH8, PTMS, SYTL2, KIF4A, PIEZO2, SOX4, NMI, LMNB2, SYT3, OPRM1, GPC1, KCNJ16, KRT24, SPESP1, DAB2IP, H1-4, RNPS1, TCOF1, RAD54L, TMEM132B, IRS2, ZMYM1, SPECC1, PURG, SPDYE1, FLACC1, EP400, DBF4, RPS6KA1, FRMD4A, PTPRQ, HCN3, MNMIP1, DENND5B, LMTK2, GPATCH2L, ATL2, KMT2A, ADGRF4, CHSY3, CRYBG3, NUP214, HYOU1, IRAK1BP1, KCNB1, NOL6, SYBU, FAM90A1, BCAR1, TSPYL2, PCBP4, PHAX, MTHFSD, YJU2B, LDB1, ADAM11, RECQL5, UNC5D, POLK, MED13, NLRC4, AEBP2, PATL1, DNAH12, ALS2, CCNT2, MPRIP, DUSP11, FGF12, SRRD, TMEM44, DCAF10, ARRDC2, TMEM200C, PRKAG2, TACC3, DUSP3, EMC7, CERS1, IL9R, CHD8, GLI3, MED1, ASIC5, ERMP1, PDE11A, TMEM109, GMEB2, OBP2B, DACT1, ENTPD2, PCCB, RIMS1, AKAP9, LUC7L, ZNF212, RTCA, EPS8L2, VMP1, U2SURP, TICRR, NSUN7, REPIN1, SRRM2, ZC3H3, ETNK1, NKAPL, ITPKB, POU4F2, KIF20A, NPBWR1, FCHO2, TRAPPC14, PI4KA, KLHL13, SLAIN2, FANCB, TCP11L2, BTBD7, NCBP3, IQSEC2, GLI1, MAST1, KIAA1958, MAP3K7, ECI2, DMWD, PLEKHF1, JPH1, ATRX, TTN, DGAT1

Column: 41598_2017_5960_MOESM5_ESM.xlsx-Supplementary_Table_5-Unnamed_18
Caption: (PKSP) search to identify novel putative substrates of these kinases. The resulting search produced 1234**5**  Supplementary Table 5
Genes (8): H3-3B, H3-4, H3C15, H3-7, H3C1, H3-5, H3-3A, TACC1

Column: 41598_2017_5960_MOESM5_ESM.xlsx-Supplementary_Table_5-Unnamed_19
Caption: (PKSP) search to identify novel putative substrates of these kinases. The resulting search produced 1234**5**  Supplementary Table 5
Genes (7): AIM2, BRD1, NRAP, BCKDHB, BCKDK, BCKDHA, SIX4

Column: 41598_2017_5960_MOESM5_ESM.xlsx-Supplementary_Table_5-Unnamed_21
Caption: (PKSP) search to identify novel putative substrates of these kinases. The resulting search produced 1234**5**  Supplementary Table 5
Genes (488): TRPV2, EREG, LRP1B, BARHL1, UBE2O, FBXO25, C7, KIF5C, EDNRB, ASPM, SNRNP35, NUFIP2, FLII, MYBPC2, SKIC3, UBE2D3, SMG7, HOXA6, CHD4, CTR9, EFTUD2, USP11, CLEC9A, DNHD1, MYO1B, FREM1, CFAP210, LAMA4, DYRK1A, PRR14L, CCDC125, SPINK8, NAP1L1, PBRM1, SUSD2, SCN9A, PARP8, CBFA2T2, DNAJC17, ALAS2, UCK2, CTSK, TUT4, DLGAP3, DYRK1B, RELN, MSH3, PPT1, GTPBP2, DST, ZNF682, WWC2, PTPRD, PADI6, KLHL23, PCSK6, STK38L, FBXW10B, DPP9, CSDC2, MUC2, AZIN1, FCRL2, TEC, GART, LILRA6, GALNT15, UBE2M, LTBP4, KIF7, ADGRV1, MRPL23, PKP4, SPSB1, EZH2, CDH10, CSDE1, CAMSAP2, SGIP1, AGBL1, LILRB3, SACS, MYH10, HERC6, SNX12, IQCK, PCDHGA2, SAMD9L, PRR5-ARHGAP8, CTSV, AXDND1, ERCC6L, SPOCK2, USP13, SHISA7, DLX3, DIAPH3, RCCD1, PAFAH1B1, SLC9A7, TTF2, N4BP2L2, SELL, NEK9, HYI, CHD8, FANCB, MYBPC3, SBNO1, TAF15, GRK4, RTL10, SMOC2, PSD, SEZ6L2, ARHGAP8, PSMD5, UBR1, USP34, INPP4B, TRPM3, SLC4A2, TRPC5, PRR20B, PRDX4, PNPLA1, DPH3, LAMA1, EPHA7, MUC19, MYH3, CDS1, SH3RF3, AP1B1, ZNF280C, KIF21B, DRD3, TMEM53, NTN1, DOK2, SPIDR, APOBEC3D, PCDHA3, SCLT1, PLEKHH3, KIF18B, OXR1, DMC1, ALG13, TET3, FGF1, MAPRE2, CEP135, ZHX3, FAT4, YLPM1, ZAN, NR5A1, MYCBP2, KMO, LILRB5, CEACAM21, MYO9B, ZFPM2, THBS4, CAPRIN1, DNAH5, SLC43A3, ZNF445, APPBP2, SENP3, THTPA, VDAC1, SPAG17, PRR20C, MYBPC1, PHC2, SSPN, UBE2D2, RNF215, PNKP, PRR20E, PRXL2B, UBR4, AXIN1, PLG, MACF1, TRHR, CARD6, CLPX, BCR, ST8SIA6, CECR2, JAK2, CFAP65, CAPN15, MECR, TINAG, CCAR2, PDE7B, MCM10, COASY, MOSPD3, NDUFAF8, F5, VPS33B, TMEM245, ABCA4, ADO, RAD52, THBS1, CFAP61, FAT3, RCOR3, TRAPPC8, BOC, CAPN7, MASP2, FBXW10, CREBZF, SEZ6L, ACACA, CTSL, PHF8, LCT, TRPC1, ATP11B, ARID1B, TSPAN33, TENM3, GRB2, CUL9, IDE, UNC5B, SHANK3, ALPK1, LAMA2, PEAR1, FAT1, CD27, SHKBP1, HSPA1L, PPIL3, WDR64, ITPR2, SPINK9, POLA1, C10orf90, TBC1D14, ACAD11, ZUP1, CFB, TAMALIN, PDIA6, NAXE, AREL1, STPG1, POLR2C, FLT1, LAMB4, IMPG2, TDRD5, SLC25A51, WDR73, GGCX, OGFOD2, RHEX, TMEM92, OVCH1, LILRB4, WNT5A, BIRC2, CTU2, MRPS7, ENTPD4, EML5, CHD3, PTPN9, TOP3B, DNAJC21, USP47, XIAP, MRPS31, GSDMC, SCNN1B, USP24, NECTIN1, ARHGDIA, TMPRSS2, ANGPTL2, CLASP1, CASC3, TNRC6A, MYOF, SHLD2, TM9SF4, MEGF11, AATF, MKNK1, BRPF1, HEBP1, IFT122, PTPN5, PROX1, SLC16A9, SULT1C4, KIF14, PRDM1, ALAS1, ZNF462, CPAP, PRR20D, PIKFYVE, FAM177A1, SMNDC1, SYNE1, ANKS1B, GFM1, SLC45A1, PIBF1, SETD2, CHD1, TANGO2, L3MBTL4, ANKHD1, LRRFIP2, MS4A13, SV2B, ERLIN2, CC2D2A, PFKFB2, CENPU, SLC22A16, TAF5, FBXO28, CASP8AP2, SEMA4F, ANKRD12, TAF1, CRKL, AGO4, ITPR3, PTK2B, STK38, ACACB, GSTO1, ZMAT1, PAX1, APOBEC3B, DENND3, SETD1B, ZNF780A, CRYGD, MMRN1, CARD11, TECTA, SBF1, FLNB, MEIG1, TBC1D12, LPA, GNL2, SYNE2, DDX24, VWF, PRR20A, CLN5, OR2A14, PAN3, GARIN2, TRPC4, P4HB, SIK3, RAD51, ARAP2, HOXB4, NTNG2, TGFB3, NYNRIN, MCM3, FANCI, LTBP1, C11orf52, RBMXL3, FARP2, E2F8, LOXHD1, OTUD4, TRMU, NRDC, RTN3, BEAN1, IQGAP2, COPS6, HNRNPH3, CACNA1S, KRCC1, NFE2L1, ABCB11, RASA3, SGK3, TTN, MSH6, THAP9, USH1G, IGFL2, LOX, IRF6, ARHGAP32, ITGA5, PREP, CHD1L, JMJD1C, CHL1, ERAP1, SPATA46, ZNF428, PLEKHA6, RRP7A, RRM1, SPINK5, DLC1, SGK1, HIPK3, ADAM17, AGRN, UHRF2, PJA1, AXL, KDR, BRD1, SETX, RECK, BAG5, PDIA3, AKAP10, ATP6V1B1, GPC3, TBC1D23, AP2B1, UHRF1, TBC1D16, TCN2, MAP3K9, BIRC3, VPS13A, FCHSD2, TBL3, TRMT2A, ADGRL1, FASTKD3, MASP1, EMSY, CBLL2, VAV2, GPR173, CFAP263, MTMR12, CSMD2, ZFR, DNAH10, ESRP2, FBN2, MICALL1, SBF2, SLC25A52, TMED2, MDN1, HP, RFESD, EML6, AP1M1, RRP12, UBA5, PRUNE1, DMXL2, A2M, KIAA1210, ANKRD17, ITSN2, ARMCX4, NOTCH3, HTRA3, MBTPS1, PTPRZ1, MVP, MORC3, TTC16

Column: 41598_2017_5960_MOESM5_ESM.xlsx-Supplementary_Table_5-Unnamed_24
Caption: (PKSP) search to identify novel putative substrates of these kinases. The resulting search produced 1234**5**  Supplementary Table 5
Genes (119): PGBD5, CYB5R2, KCNB1, WNK3, OVOL1, UNC5C, UBE2Q1, EEF1A1, USP47, FLT4, TMEM215, ARL6IP5, SRRM4, SLC13A2, MAGEB1, GABRA4, BRWD1, CCDC88C, DOCK8, HTRA3, TNFRSF10C, STK38L, CACNB2, TAOK1, PHLDB2, TMEM123, MUC16, MUC12, SEMA4B, PHF13, ZNF592, RPS6KA3, TBC1D12, IMPG1, ITIH4, TXNRD3, LIFR, DNASE1, JMJD6, IFRD2, MAP2K1, FLRT2, MAMDC4, LSR, UBE2Q2, NEDD4, RFX4, NCAM1, SETD3, MKI67, EPS8L2, MAP1A, EFL1, RAD18, NEO1, SCD, EVX2, NDC80, PLA2G4C, TNS1, SIX4, CFAP46, MTCL1, MUC17, NUP153, ZNF469, ERCC3, MAST3, NBAS, PRKCE, BICDL1, NBPF20, TNK2, GOLGA6L19, AGTPBP1, MAP2K2, TBC1D4, ATP6V0A1, BAG4, DMTF1, ADCY1, WASHC4, RARA, RBMS2, STIM2, NKX2-2, ZNF687, APC, AP4E1, EGR1, RARS1, SRSF5, POLR2A, GOLGA6L10, CEP44, GALR1, SPRYD4, PCBP3, EEF1A2, ZNF212, TRAK2, IKZF5, TRIM5, RPS13, BCL9, RUBCN, AGBL1, RNF19A, TAOK3, CAMSAP1, MUC4, RABGAP1, MAGI2, SLCO5A1, SIDT2, HIVEP2, FCAMR, TTN, RPRD2

Column: 41598_2017_5960_MOESM5_ESM.xlsx-Supplementary_Table_5-Unnamed_25
Caption: (PKSP) search to identify novel putative substrates of these kinases. The resulting search produced 1234**5**  Supplementary Table 5
Genes (26): MYBL1, PLSCR2, SH3BP2, ANAPC1, CACNB1, OPTN, GNPAT, CCDC120, WWC2, KIAA1210, CTNNB1, BCAR1, NEB, MNS1, DNAH11, NEDD9, UBASH3B, PTRH1, CASS4, SCRIB, GIT2, RBM5, LAX1, GIT1, PLEKHG4, PXN

Column: 41598_2017_5960_MOESM5_ESM.xlsx-Supplementary_Table_5-Unnamed_27
Caption: (PKSP) search to identify novel putative substrates of these kinases. The resulting search produced 1234**5**  Supplementary Table 5
Genes (315): PRICKLE2, PI16, FRMD4B, IGSF10, LIMA1, KIAA1549, PTPRZ1, AKT2, SIGLEC15, MARK3, KCNJ2, HIVEP2, UNK, SPTBN2, TUBG1, CLASP1, FNBP4, SLC24A1, DCLK2, OSBPL8, LHX8, KCNJ12, POLR2A, SGK3, CATSPERB, MTCL1, WWC1, WDR91, SLITRK2, HELZ, INO80D, BLTP1, SERINC3, POLQ, PRSS12, ITPKA, ZNF394, ATP10A, MUC12, ANKRD31, UBN1, USP9X, MAPT, DLC1, KDM2B, CCSER1, CARMIL3, SLITRK3, FSTL5, NOTCH1, DPF1, ORC5, TRAK2, WDR20, DCST1, NLRP4, GABPB1, VPS13A, CCDC136, ZC3HAV1L, BRINP3, LIMD1, MUSK, KRTAP6-1, WEE1, SPATA31H1, SKA1, CDCA4, SEMA4B, CDC25C, STAC2, TAB2, MARF1, TBC1D30, MEIS2, CMTM8, SYNE2, CDC25B, RNMT, TCTN2, COG4, PRKACB, RAD18, OR9Q1, WNK4, OR6C65, OR8J3, ANKRD10, PKP4, PLCG2, MARK1, MATCAP2, ECT2, GPCPD1, UBR4, AHI1, SPINK4, MAGEC1, FBRS, MUC16, SYT8, CCDC175, MYO7A, SNIP1, TTLL4, TRMT112, CHEK2, CES1, BRSK1, TSPOAP1, PSME4, PRKACA, LRRC49, RNF145, PPP1R3A, TCIRG1, BSCL2, PRKX, COL2A1, ADCY5, HNF1B, SGK1, AGBL3, PRKACG, DCX, KNTC1, ABLIM3, PEG3, LTBP4, ENTHD1, KMT2A, TRAPPC9, BRSK2, LCOR, AKT1, ATOH1, MARK4, SLC39A12, PCDHGC4, BTBD9, EP300, ARHGAP32, LMO7, TRIP12, DNAH1, BOD1L1, DCLK1, CAMSAP2, MAST3, CEP152, OR5M10, NIM1K, SPTB, BRWD1, KHDC4, SMARCC2, MBLAC2, MCF2L, DDI2, ACAD11, PGC, LPIN1, WIPI1, POLB, PRSS56, MARK2, CCDC141, ERC1, ENG, DDX17, VIRMA, EBF1, SCAP, HTR3B, TINF2, SETD5, DBNDD2, WDR88, PLEKHG7, EVC2, YBX3, EPB41L1, COL6A3, MBD4, KHSRP, GRIN2B, FREM2, POU3F1, SSTR4, ABLIM2, AKNAD1, MRTFA, SPEN, RGSL1, CELF4, ERICH1, TRMT2A, ENHO, PCARE, POU6F1, VCAN, TLR2, KCNT1, GOLPH3L, PCDHB5, OR14C36, GPAT2, OR4C6, MUC17, CASP1, SLC13A4, ADAMTS6, SARDH, C10orf88, MAMSTR, NDUFA13, ZNF609, PXYLP1, TUBG2, GRIN2A, TRNT1, OR5M1, BRWD3, NACC1, ZSCAN10, HIBADH, CABS1, MUC22, OR7C2, TMEM52B, ATP10B, LRRC53, RAF1, ADAMTSL1, BIRC2, KCNJ18, NUCB1, FAM186A, PPP1R26, TNRC18, PHLDB1, WDR87, IGF2R, PNPLA6, NUP43, PIBF1, MAST1, ARSI, LLGL1, LRMDA, PCDHA3, CAPSL, TNKS, CCDC88A, ZFYVE26, NLRC5, CABIN1, DSP, PPARGC1B, SGK2, FBXW8, MYO10, NUCB2, LRRC37A2, EML3, MUC19, HEATR5B, BRD3, HERC1, CFAP68, PRKAA1, KCNQ5, KLF6, OSBPL5, DNHD1, HEATR6, UNC79, C21orf140, ASCC3, NFE2L3, DMP1, CHRND, ERC2, LINGO2, PRKD2, RBM12, PRKAA2, NR1D1, NAP1L5, LGALS8, OR8J1, PIWIL1, FHDC1, CMYA5, UTP14C, SRRM2, PTPRT, PHF21B, MYH15, TBC1D2B, AOAH, DENND6B, MYO15B, KCNT2, TRIR, SYNE4, SMARCC1, CPTP, CIB3, BEAN1, LUZP1, LRRC8A, HKDC1, ACKR1, AKT3
